Paper: PMC9837836 (part 2 of 3)
Source: Rummagene, which extracts columns of genes from supplementary tables. Genes are given as human symbols even where the study used another organism, and not in the table's order.

Column: NIHMS1854082-supplement-5.xlsx-detail_microarray_DEGs-Unnamed_1
Caption: expressed alzRGs such as HOMER2, ABCA1, and HSPG2 (∣log2FC∣ > 1, q < 0.05, **Table S4**)
Genes (113): TNFRSF11B, SYTL4, FAM181A, PHYHD1, WFDC1, CHST6, SLC11A1, TNFRSF12A, ADAMTS8, ANGPT1, FOXRED1, SORBS1, RGS1, MYBPC1, TSPAN6, MAP3K5, CCNG1, MMRN1, SYNC, PFKFB3, PNMT, WWC1, ZFP36L1, HSPB2, FGF2, CNN3, RCN1, HSPB8, ROGDI, APLNR, JUN, MAPK4, UNG, ZFP36, GEM, SOD2, FAM163B, KCNIP1, PTTG1IP, YAP1, CSPG5, MAOB, FXYD7, DSE, SYNM, HVCN1, PLSCR4, MAFB, HID1, FBXO2, TGFBR3, STON1, EMP1, RNF19A, SMAD9, C1R, DTNA, GADD45G, AKR1C4, ENTREP1, C1S, STAT3, S100A6, CXCR4, CD163, S100A10, CCL2, HECW2, CTNND2, GYG2, JUNB, TPD52L1, AHNAK, SERPINA3, ASXL2, STARD7, TRAF3IP2, CAB39L, RAB29, EPCIP, BCL2, TGIF1, HES1, TPST1, SPARC, EMP3, WLS, LZTS1, NUPR1, FOS, VASN, PRCP, GMPR, PRRX1, ZFP36L2, PLOD2, GNG4, PDPN, SPTSSA, PLCE1, PIM1, RAMP1, EFHD2, RNASE4, NAV2, ITPKB, CD44, GLIS3, TUBB6, ANXA1, CTNNBIP1, SEC14L5, SEPTIN5

Column: NIHMS1854082-supplement-5.xlsx-detail_microarray_DEGs-Unnamed_6
Caption: expressed alzRGs such as HOMER2, ABCA1, and HSPG2 (∣log2FC∣ > 1, q < 0.05, **Table S4**)
Genes (2152): RRAGB, MRPL13, MCL1, PIGB, KIAA1958, PSD3, TSC22D1, ARF5, TPGS2, GARS1, BFSP1, BEND5, JAKMIP1, KLHL6, PGAP4, LARP7, UBLCP1, IL1R2, PI4KA, UNC13C, MED14, SMAP1, ERI3, TMEFF2, MACF1, BTF3L4, MRPS30, NIBAN2, PGR, HNMT, BRF2, RELCH, HEY2, ANAPC7, CGN, EPHA4, ITPRIPL2, DLGAP1, YJEFN3, RESF1, ATP5IF1, CDC42EP4, NUDT14, NUMBL, NLE1, SUSD4, HIGD1A, LCN2, S100A4, PLEKHG5, ORC5, MANEAL, TUG1, STRIP1, PLBD1, PTS, LIN7B, RTN4IP1, VAMP2, JPT1, MBTPS2, CEP350, GPR85, CLUL1, AFF2, NUDT2, TTC23, CFAP36, CADPS, HIF3A, IRF7, GOLGA8A, NKIRAS1, PHF21A, ZNF239, EXOC8, AGK, SLC25A44, ADGRL1, LMO1, ALKBH6, PPP3R1, KCNV1, HYCC2, GTF3A, ARHGAP45, CAMK2G, VPS33B, C1orf53, BRAF, GBP3, WNK2, TDRD6, ATL1, RAP1GDS1, TMEM141, EBI3, SMIM17, HPCAL1, ONECUT3, WDR47, SGSM1, HUNK, STK32C, WBP11, NME1, NELL1, PLXNB2, TJP2, FAM149A, ASAH1, CTBP2, CYCS, SFTPD, CHGB, COPZ1, NEO1, ABHD4, SNX10, IGF1, MRPL3, MTSS2, ZNF641, RREB1, TRUB1, KIF17, TRIM22, NLK, GRIA3, CDKL5, ZNF26, ACTR10, SREBF1, ZBTB24, TMEM18, MLIP, CABYR, ERBIN, FBXO28, PWP1, ITGB8, DPP6, PRAG1, ZNF302, NDUFAB1, SYN1, LRTM2, PNMA1, MCEE, TMC8, FOXO1, MRPL37, ADAMTSL1, PLEKHH2, GSTA4, BAZ2A, MTX2, GPI, EML1, ASPH, LRP11, DNAJA2, PCMTD2, MORN4, UNC5D, PCNX2, MTCH2, SV2B, CINP, HAS1, CDKN2D, IMMP1L, TMEM163, PLPP7, RAB13, IGFBP7, BTK, SLC33A2, VCAN, ENSA, VIP, MIF, LINGO2, CNRIP1, OSBPL11, N4BP2L2, PTCD2, KCTD13, GSTT2, WWTR1, KCNJ3, KIAA0319, RIN3, GSR, ERAP1, PTTG1IP, SLC30A9, RFC3, GLI2, EMC1, NBN, B3GALT6, ZNF385B, NAPG, ATP6V0B, SLC25A26, BBS12, STMN2, TBPL1, ODAD3, CYP2B6, NLRP2, PCLO, SP1, STX1A, PNMA8A, SELENOP, MRPL50, NDUFA6, DHX57, RPUSD3, RHBDF1, FBRSL1, CPNE4, MAPK8IP2, SLC35G1, RBP4, MEST, RPP40, NXPH1, DLL1, EXOSC5, PPP1R14C, HCCS, DTNA, PGAM1, STS, ARHGAP42, VEZT, RTBDN, GLRX2, CACNA1D, SYT13, CAMK1, GRIA4, ARPC1B, BATF3, ASMTL, USP3, CCDC66, RNF187, EXOSC9, UQCC6, C1orf216, RHNO1, SAMD4A, DGKE, CDC14A, CIRBP, SPTBN2, PPARA, FIG4, NEDD8, WNK1, FBXL2, SLC44A5, SYNM, NPY, ARG1, CDC40, ZFAND1, ASXL1, TMEM74B, RAB40C, USP24, STX1B, KCNK10, AEBP1, ACTN2, UBE2E3, HIVEP2, PHC3, KLHL24, GNG3, TXN, TMEM9, DNAJC5, EGFR, H2BC5, EMX2, GINS1, POMP, CLIP3, RAPH1, EEF1E1, PPFIA4, SLC25A28, CYP2C8, PRSS2, WWC3, KCNAB1, PHYHD1, PEX7, ARHGAP44, SHANK2, NCALD, GLRX3, GPR22, ZNF10, BDH2, RFX4, CSRNP1, RAB36, SVIP, STAG1, CPQ, ZFP36L2, RBL1, TBC1D24, TOLLIP, DGAT2, AKNA, MRPL35, UBXN8, IFNAR1, RASGRP1, TRMT10C, PRPF18, NPTN, IFT54, TCEAL2, ZNF500, OPCML, ENPP5, AK5, TKFC, DSTN, CDK5R2, LRP8, KCNJ6, CXCR4, HTR2A, MECR, PLEC, PARP14, CHLSN, WDR11, GLOD4, PRPF40A, STMN4, PAWR, NDEL1, STXBP5L, UTP25, MRPS27, ENTPD1, FAIM2, PPP1R12B, ANKRD46, LRRC40, QDPR, MMD, TNFRSF1A, PPP1R17, ATP2C1, SEZ6L, SPATS2, NIPSNAP1, NUP93, SPTB, CHRM1, SMARCC1, TUBB3, NUB1, ADGRL3, PDE10A, COPS7A, NMNAT2, BAG4, GNG2, CBS, PSPC1, HPCA, MOB4, CAMK4, SLC4A8, MED27, RNASEH2B, TRPC1, MED13, PLCE1, MAGEL2, CCDC85B, NRG3, MYL5, NIFK, DLL3, ACVR2A, PAK2, LAMP5, YAP1, TRIM14, SNAPC5, PREX1, ECM2, BAZ1A, CCDC40, GIMAP7, RITA1, STON2, PIP4P2, SH3GLB1, SLC27A4, NPC1, IGSF8, DLGAP4, ELOVL6, SLC8A3, LRRC49, SMIM43, ZDHHC23, SLC1A6, DRAM1, SIDT1, PEX11B, ZNF621, CORO2A, TFPI, RTL8C, FBXL17, SOWAHC, ID4, NUDT18, POLR3C, HENMT1, ATP6V1B2, MCAT, CNTLN, GPR26, LRRC20, ACO2, NDUFA8, SH2D5, MRPS12, DACH2, GIMAP4, CACNA1E, FLYWCH1, NOTCH2, ZNF567, CBLB, SNAP91, KALRN, ELP1, SLC25A18, PIGZ, QPCT, STYK1, GLIS3, ELOC, ZCCHC24, TUBA4A, SCAMP5, VIPR1, LINS1, MAGED1, COPG1, KLHL35, SLC41A3, MEF2D, IPO5, VLDLR, PSPH, CHCHD6, CHL1, ADD3, CTSH, DOLK, CALY, RHCG, MT1E, AQP11, KCNK3, DOCK3, RNF150, MRPS9, SLC35A2, CDIP1, PTPRN, CLTC, ZNF395, GPSM3, PDE2A, HR, PHF11, DDX51, MARK1, SLC30A3, ASCL1, RAD50, ALDH1L1, ZDHHC2, TIMM10, FHL5, IWS1, RALYL, RNF135, ATP5PB, SMKR1, TACC1, MKRN1, RTF1, RTN4RL2, RBM17, NRSN1, FRMPD4, SLC27A2, OLA1, TGFBR3, COQ7, F8, IL12RB2, MRPL15, BMP2K, PMFBP1, PJA2, AGGF1, PDHB, BPGM, IL17RB, SLC32A1, AREL1, PRDX5, CXCL1, VARS1, PSD2, SYNGR1, FITM2, KLF15, ZNF618, EIF3K, SNX33, NAA80, CTTN, TM7SF2, CHAF1A, SEH1L, VDAC1, ATF7IP2, TMEM70, PRMT2, CEP170B, CHRNB2, ECE1, CDC23, TEAD1, JMJD4, POU3F2, ARHGEF9, FBXW9, SAMD12, ANP32B, ACP2, NDUFB3, PENK, DTX3, C4orf33, UQCRFS1, RTCA, C11orf24, TUBB, CLGN, ZNF706, SLC25A22, SMAP2, LIAS, KIF3C, SMUG1, SNX3, HLA-DRB1, IFT25, KAT6A, DYNC1I1, PLAAT1, BACE2, TSPAN5, RAB6B, RAB3C, TRAP1, MAD2L1BP, GRIA2, NAA20, NDUFB8, RUNDC3A, CYP2E1, CSF1, REL, RWDD2A, S100A9, ST6GALNAC5, NETO2, REEP1, RELL1, CDC42, MTMR11, PLAA, AP3M2, FAM161B, OLFM1, KIF5B, LNPK, ADAM23, PSMD1, GPR158, SLC25A11, WARS2, CELF4, ENOPH1, CEP15, FKBP1B, LY6E, TXNDC17, EAF1, TTC8, PHYHIP, PPP4R3A, C6orf136, TUBB2A, PGAM5, TCF7L2, MAML2, CALB1, NF2, CDK2AP1, NEUROD1, TP53INP1, VIPAS39, TTL, COPS5, MFHAS1, ICA1, UQCRQ, ADAMTS8, PARP11, CLIC2, LATS2, A2ML1, STON1, ZDHHC18, RAB35, ICAM5, MRPS15, RAE1, GALNT15, TRNP1, ZMAT2, PLD3, EDF1, RIMS1, NDUFA5, LRATD2, NEFL, TMEM121B, TPI1, CRTAP, C1QTNF4, TBC1D7, ARPP19, SMARCA4, PSMD8, LTF, EZH1, MRPS18A, LYNX1, DTNB, DNM1, ATP6V1E1, USP5, NDUFA1, LIFR, ACHE, SRCIN1, FAM149B1, UBE2M, FBXW7, EHD3, THOC7, LRRC2, B3GNT4, BPNT2, BCAS2, CAMK2N1, DDX11, MRPL55, KANK2, CD86, ELAPOR1, NDUFAF5, UBQLN1, TSC22D4, GET3, GSS, SPRN, NDFIP2, SLC7A4, RBM6, ATXN10, RNF175, AASS, NAP1L3, FGFRL1, TRPS1, RNF19A, KYAT3, UBE2S, RAB2A, SUMO3, HOXA7, TAFA2, NAP1L4, PPP1R11, AGO3, TM2D3, BRSK2, ROM1, TMEM132D, H1-2, STAM, PRRT3, TTC33, DHPS, MOB3B, TRAF3IP2, SNX4, THNSL1, ZNF382, TRABD, SERPINI2, RASSF8, PCSK2, IFNGR1, SYCP2, SLC6A12, DNAAF10, SPINT2, SRD5A1, YWHAZ, PELI1, PIM2, COQ3, SLC35B4, ARPC1A, USP11, CCNA1, TFPT, GARIN5A, ST8SIA5, ARL6IP6, SCN3B, NCF4, HNRNPM, TMEM203, COX7A2L, CRHBP, KIF3A, ARHGEF6, COPS3, COX6C, BRMS1L, POLB, TTC7B, TNPO2, CD44, HACE1, SGTB, CLSTN2, LDLRAD3, CHDH, NDUFA11, SLC9A6, AHCYL1, PPP3CB, ADAMTSL3, EOLA2, BABAM1, ABRACL, PSMD12, ATP5PD, CFAP263, YEATS4, KLC2, CPEB3, P4HTM, TUSC3, SLIRP, MAPKAPK2, PHF24, SMYD3, CSF3R, ARPC4, LIMK2, TSTD1, PPP2R2B, ANO6, ATP2B3, DNAJC8, ST8SIA3, FXYD7, DNAAF8, MICU3, NDUFV2, GFOD1, TGIF1, ADH1B, TTC5, RUSF1, CAMKV, NEGR1, MAP2K4, GLRB, ORAI3, GOLIM4, G3BP1, TOMM22, TMPRSS6, GPM6A, INTS11, UBE2V2, MTMR6, GPC1, ZPR1, PAQR9, ANTXR2, KCNC1, SLC12A5, BEX4, DNAJC6, ARMC10, FAM78B, COG1, GABRG2, PTPRC, TRIM32, PARP2, TUBG2, CASP6, ADAM11, DPCD, GRM1, NRXN3, ACTL6B, ACTMAP, ENO2, RASAL1, MAPK6, MCHR1, RPS6KA6, FAF1, UTP11, MAK16, YRDC, MRPL4, UBR3, PLSCR1, CYP4X1, NPAS2, TRAPPC6B, TCEA2, CHST3, RASSF4, LMBRD2, C11orf87, FGF12, FBXO16, HSDL1, RTN3, KCTD16, BEX5, DUSP2, MAD2L1, VPS35, AMN1, ASH2L, TMOD2, MIMS1, NDUFA9, ABCA1, DNAJC30, DNAJC12, ZNF397, DUSP28, CEP83, ENTPD6, AHNAK, SGPL1, NDUFAF3, CASD1, KHDRBS1, TOB1, VPS53, MDH1, RAB3A, FKBP11, ATP13A2, NRN1, PET117, FBXO10, STXBP1, CACNG3, ZNHIT3, TTC9, KCNH2, ITPRID2, NPM3, ANXA6, GEMIN2, DENND5B, SRSF12, FHL2, MSR1, SCAF4, NTPCR, PPP2R1B, SAMM50, C19orf12, ADD1, EVL, ANXA1, DNAJB14, ATRN, ATOH7, LRRC47, MSH2, LCA5, ITFG1, FABP3, SUPT20H, TIMM50, PIN1, TBC1D25, NFKBIA, ADD2, EXTL1, AP1M1, NEXMIF, THEM6, B3GALNT1, KCNE4, EIPR1, PCBP2, SLC39A10, KIZ, TFCP2, CCNL1, NTMT1, LYRM4, MAP4K4, ARPC5L, DGKB, YWHAG, CHN1, MCM4, YPEL5, SLC25A45, SLC5A3, MMP2, RUNDC3B, FMO2, PWWP3A, RAD1, TMEM126B, EPB41L3, HPRT1, ATP6V0D1, RAB27A, UCHL5, HMCES, COPS8, CLEC4E, TPM3, HSPH1, PRRC2C, MAP1LC3A, CHAC2, KCNK4, MAGEE1, ST3GAL2, GCC2, PPP1R27, GMPS, ELOVL4, SUSD1, TMEM208, PDIA3, CCNB1, MFNG, FCN3, DDAH2, SPRYD3, COX7B, PSMG1, LPP, U2AF1L4, OCIAD2, SACK1H, EID2, XKR4, FBXO3, KAZN, GRIK2, GPALPP1, RAB15, ALDOA, RUNDC1, CD59, AR, PKIB, HDAC9, YWHAB, CEND1, ANKRD39, ACSS1, BNIP3, C10orf88, LNX1, ANKRD36, CHD9, BZW2, ATP5F1D, PPP2R1A, ELFN2, TRIM38, SYT3, FAM107A, L1CAM, TRAK1, MAVS, ARMCX5, MRPS25, XK, ATP5MC1, MRPS23, DLK2, INHBB, SUCLA2, MAP3K12, LRATD1, MZT1, SLC45A1, PLPPR5, RASGRF1, PDHA1, KDM5A, BRINP2, SLC60A1, TNFRSF11B, ZNRF1, ZNF224, PKN2, CREBRF, EPS15, RAN, LNPEP, SCRN3, ZNF418, WASF2, NUP88, BBS7, SLC2A13, WDR17, GIPC3, PHC2, STK4, AMIGO1, WSB2, RORA, PLSCR4, MORF4L1, SYT4, GOT1, ABCC12, COL4A6, SART1, ZNF667, SLC1A7, PLCH2, SAMSN1, BOLA3, LARP1B, WDR7, GGCT, SLIT1, ALYREF, ARL6, RTN1, FOCAD, AZIN1, RGS7, SPATA7, GPR180, PNISR, FBXO22, CAP2, INPPL1, APBA2, PRMT8, ACP1, CDK16, ADGRB2, BMP1, NREP, MRPS35, ZBTB20, VPS29, UBALD2, AK8, CHMP6, PCDHAC2, SDR16C5, DOCK5, NCOA2, DHRS3, FBXO8, C15orf61, MT1H, EHD2, SLN, YPEL4, LCLAT1, TNS1, ANKRD34A, IAH1, EEIG2, FIGN, ZC3H8, RIIAD1, NALCN, CNKSR2, SEC61A2, BDNF, TTC31, PACRGL, PEAR1, NFATC4, TSPYL1, DTD1, CHMP4B, EFHD1, TMEM17, MIA3, CREG2, PER3, WDR49, C15orf40, SNCG, ZNF25, UNC80, SPATA2L, PPIH, CDC27, POU2AF3, SYT5, NDUFS1, NKD1, SLC43A3, MRPL2, COX5A, TARBP1, STK38, MT2A, NFE2L2, BEX1, SEMA4F, BTBD3, TOM1L2, NDUFB5, FAM110C, ICA1L, REPS2, NDUFA7, RIPOR3, ARHGDIG, SERINC3, IARS1, KANSL1L, CRACDL, MKS1, SEPHS2, ENTPD3, LEAP2, TMEM151B, USP46, CRMP1, TBL1X, BYSL, RIOK1, BABAM2, CROT, MPND, NAMPT, NDN, BLOC1S2, TNFRSF10B, HECW1, POU3F1, MAP2K2, CALD1, ZNF184, CAVIN1, NEURL1, BMPR1A, SYT7, MRPL39, MT1G, ACTR6, CDH13, UBL5, MADD, VPS26B, NRXN1, PTPRR, PPFIA2, CDH22, NUDCD3, NDUFV1, SLC17A7, NDUFAF7, HSPB8, HBP1, KRT222, FBXL14, GPRC5B, CSMD1, SOX6, FAAH, POLR3K, PLK2, EMP3, TES, RPGRIP1L, GRM2, MICAL2, ARMC9, SUB1, KCNB2, KIFAP3, NUPR1, PRKCG, FAXC, ALS2, IDH3G, ABCG4, ELF1, AP2A2, GNL1, KIFBP, CA10, SULT4A1, CDK20, KCNMB2, UROD, UBE2N, BTBD10, ENTPD4, RBFOX1, COL27A1, TNS3, SEC22A, ZNF582, NPAS3, HSPB3, OXCT1, GRAMD2B, SLC8A1, ADARB1, MLLT11, USP34, PTGES2, SERPINA5, ZBED6, DZIP3, TUBB4B, GDPD1, LDB2, MYO6, PJA1, PCYOX1L, CEP43, EFCAB7, MFSD12, ANGPT1, MMP8, ASPHD2, HINT1, BCL2, POMGNT2, ZFP36L1, TEAD2, MARK2, CDH8, SCG2, CCNC, CUL2, MTFMT, ERC2, LSM4, TSPAN13, FGD4, ATP6V0E1, RTN4R, CBX6, MRPS10, SLC4A1AP, SPTBN4, FCGR2B, BDH1, RPH3A, ZNRD2, SCAI, SORL1, RFC5, TMEM35A, C1D, SQSTM1, VNN2, RIT2, LRRTM1, WDR13, MOAP1, SAP30L, CRHR1, BEX2, DYNC1LI1, UPRT, UNC79, LRRC55, ATRNL1, ACTR3B, UQCC1, FSTL1, IGF1R, CRY2, MPC2, ACSL6, PPP1R7, SAMD9L, TMEM59L, CLEC2B, TBL1XR1, TSPAN7, SYTL4, CRYM, BRCA1, ST14, OR7A5, ZNF77, GSPT2, UQCRC1, SASH1, HDIP1, MEAF6, ARAP1, AFAP1L1, GAD2, SPPL3, LRRC8B, C17orf75, EID2B, P3H2, ADGRB3, LRP4, AP3B2, LRRC73, CLVS1, ARID2, SHC3, CDC123, DMAC1, NDUFS3, CDK7, CYP39A1, TRAPPC2L, MRPS17, TBCC, PLEKHB2, NEUROD6, TDRKH, ENDOV, TPRG1L, SMIM14, CPT1C, INO80D, IFITM1, TGFB2, BRI3BP, SMIM10L2A, NUP42, PCSK1N, WASF1, BACH1, OSCP1, TCF7L1, SLC7A6, RBFOX2, STAT3, PTGR1, PRKD3, RIMBP2, RMND1, SLC16A14, TAP1, PELI2, ZXDC, COG6, AFF4, PTDSS1, PIERCE2, MICALL2, MAP3K8, SPATA13, RAB27B, FUNDC1, KHDC1, TRAPPC1, CCDC157, YES1, AGFG2, DYNLT3, TSPYL4, SOX2, PXN, SRGAP1, SH3GLB2, REXO5, PTP4A1, COPS4, MSANTD1, MYO5A, ADRB3, SFXN1, CCDC184, TOMM20, SUMF2, SRGAP3, BMERB1, SMS, DNAJC19, ZFP69B, VPS50, INSM1, PPBP, CACNB1, NEK1, NAV2, PPP2CA, INPP5F, LNP1, YWHAH, NPTXR, ATP6V1G2, GFAP, RHOBTB3, EPCIP, ACTR2, ADGRE2, DCAF4, MAPK8, CYGB, TRMT6, GALNT17, MACROD2, GABRD, SYN2, FRRS1L, MGA, C5AR1, GSKIP, CDK5, AKR1C3, GPRASP1, SP110, CENPW, SEMA4B, PAK3, RHBDD2, CCKBR, B9D1, DDX56, FLAD1, KLK7, LYRM9, CIAPIN1, RTN4RL1, ARMCX2, TAF13, ZFAND2A, SCG5, MRPS7, SLC7A14, KCTD17, CASKIN2, POGLUT3, KHNYN, QRICH2, TMEM126A, RBM18, NIPBL, PRELP, REV3L, AP2S1, ALDH5A1, TTLL5, TLN2, ATR, FIBP, ANKRD40, SPR, FGR, DNHD1, RTP4, AP1S1, DUS4L, MAP3K1, OSBPL10, GAL3ST3, ATP6V0C, GPR27, ZNF385D, ZC3H12B, ZNF584, SORBS2, TMEM14B, NCAM2, HECW2, SST, MED6, PPP2R2C, VSTM2L, BCKDK, FAM185A, CCDC160, THY1, ABCF3, ATP8A2, TNPO1, CITED2, CAPN2, TXNDC9, IL6R, OGDHL, PFKM, KCNF1, S1PR3, SEMA5B, SLC25A27, DLX1, PLAU, DDX25, RCN2, KIAA0513, SKP1, SMAD4, LRRC7, SLC6A17, POLR2K, S100P, SMCHD1, PDCD2L, SLC19A3, TMC6, VSNL1, DGUOK, VPS13C, SYP, CGREF1, SGIP1, NOTCH2NLA, GAP43, PDE1A, RASGRF2, TSPAN6, RELA, CDA, NUDT11, CDK2, CCT2, PTPN13, GATD3, RANBP2, TUBA4B, PTH2, UBE2K, HABP4, SPPL2A, HSPB2, MAP3K3, PXDC1, SCN2A, GABARAPL1, SSX2IP, SLC67A1, AFF1, MASTL, ZNF280B, NECAB3, ATP1B1, TMEM160, VSTM2A, RIPPLY2, TMEM39A, DYRK1B, ARF3, KIF22, GLT8D2, EPHA10, MAPK9, APLNR, SNAPC3, PRRG3, PTPN21, DNAJC27, PPME1, GPATCH2, TGIF2, TOR1A, WNT10B, JDP2, PORCN, SEZ6, SNCA, TMF1, GNRH1, SPCS1, TERF2, MIEF2, MBOAT7, NAGS, BEX3, KIF1C, ATP5F1B, DDHD1, ATP6AP1, MRPS18C, PRKAB1, PMP22, PID1, RPP25, ENAH, CD177, CLSTN3, SLC7A2, CARD8, NAV3, PTPRN2, PSEN2, TCP11L1, LRRC8A, PIK3CG, HIGD1B, CD93, RAB11A, RASL10A, ZNF518B, NAF1, GRIN2A, EARS2, SEZ6L2, TUBB4A, PEX3, IFT22, CNR1, SSTR1, PCDHGA4, OLFM3, NAPA, PTH2R, EIF2B3, TMEM14A, C22orf39, RAMP3, ATP5MC3, USP48, POP7, FBN1, ZC3H15, DOP1B, TMEM169, OXR1, EOLA1, MRAP2, TBC1D30, UCHL1, QTGAL, RNF6, HOOK1, MAST3, FAM174A, ZNF217, TMEM130, AP2M1, BSN, ROCK1, PLCXD1, PAX6, RAPGEFL1, AIG1, LRRTM2, TNRC6C, SV2A, SLC7A8, ACOT7, NETO1, PRICKLE1, RRAGC, CD99L2, BMAL2, CASP4, FERRY3, WDR90, TAC1, RNFT2, LRSAM1, PHF21B, RAB9B, BRWD3, GUCY1B1, CHP1, LINGO1, SMIM10L1, CCNH, STRIP2, FMO5, UBE2T, RECQL5, TAFA1, LETMD1, SERPINI1, TNFAIP3, ITGB5, MEIS3, PAIP2, UBE2E2, NDRG4, PDE1B, RGS18, SCN2B, C2orf80, NABP1, NACC2, FNDC9, EHMT1, CHCHD2, MRPL1, PINK1, TSPYL5, COX7A2, LDOC1, WSCD2, WDR4, RUSC1, OAT, PAK1, EMC4, HAPLN1, ATOH8, PTPN4, ROGDI, FGF13, GCNT1, DLD, SNAP25, RAP2A, SLC25A32, CHMP5, GALNT11, GLT1D1, SVOP, ASNS, COX15, ATP5MG, CPSF7, PHGDH, COA7, PDZD7, PDHX, ARHGAP20, SKIC8, SLC39A3, PAPSS2, CYP26A1, NDUFC1, FAM181B, SNRPD1, PA2G4, EMC3, TTC27, TMEM198, COXFA4, HOMER1, DCAF6, SNRNP25, KATNBL1, CPLX2, TM2D2, RHBDL1, ZC3HAV1, KCNAB2, PTBP1, ATP6V1D, APOO, USP27X, RAC3, SH3GL2, CFLAR, PLOD2, MALT1, GKAP1, CD2BP2, MKKS, NEDD4L, PLEKHO2, NRSN2, PPM1H, CREB3L1, ARMCX4, NDRG3, EBF1, IDH3B, TBCCD1, FBXO32, ASTN1, PSMA5, SYNGR3, CHD1, EEF1A2, TMEM65, VEZF1, SYNE2, DSC2, CACNA1B, ZRANB3, GABBR2, DLAT, SLC16A6, CES2, SMC5, MSI2, SOX9, FDFT1, PFN2, MARCHF4, MDH2, HSPA13, PYCR3, GABRA2, TMPRSS5, IMP4, DLG3, R3HDM1, CSRNP2, NOC4L, MPPED2, MKLN1, DUSP14, HTT, STAB1, CACNA1C, GSN, KGD4, KCNN3, SCO1, DDX10, NFU1, FAM174B, SLBP, CAMTA2, RFK, ALOX15B, IGSF3, ATP5F1A, TFB2M, SNRNP48, IQGAP1, CYFIP2, MESD, PIP5K1B, ACSL3, NSG2, MOB3C, FNDC5, PRC1, PRMT6, NSG1, RNF144B, FHIP1B, PTPN3, IST1, CDH26, ANKRD13C, CITED1, LYRM1, NEU1, EGR4, CDH9, TMEM178A, TMEM25, ATP5PO, PPP1R37, NRIP3, SLIT3, CARHSP1, PCDHB4, NPL, DCTPP1, ANGPT2, METTL6, UBE2QL1, LONRF2, APEH, TASP1, NCBP2AS2, FH, PDCD2, CHAF1B, PPP2R5D, DCTN1, UBE2W, DEPDC5, PDGFRB, HMBOX1, MBLAC2, DDX1, ATP2A2, UXS1, PNMA8B, BRD10, SCG3, FAM220A, LANCL2, CMSS1, CLEC2L, MRAS, TATDN1, PIK3C2A, FANCB, ADGRA1, TRAPPC5, PAM, ZNF274, DNAL4, CISD1, SWAP70, KCNQ2, ST6GALNAC4, CFAP53, ADARB2, TERF2IP, KMT2A, ITGA10, CNOT9, AGTPBP1, BASP1, TMEM53, MPP7, ISG20, NGFR, SDHAF4, TULP3, EID3, RNF112, SLC16A9, STEAP3, UBL7, NDFIP1, H2BC21, AKAP11, TCERG1L, ME3, FOS, TACO1, PARD3, ATPAF1, PALLD, AMPH, CELF5, ZNF468, TXNL4A, ENTPD2, TUSC2, INA, ATAD1, ARHGAP29, RXRA, MAL2, NDUFV3, MCTS1, FYB1, HNRNPA2B1, ANKMY2, DST, TAGLN3, TSNAX, ATCAY, CHD5, DCTN3, GUF1, ATP5MJ, KIF21B, EEF1AKMT2, KBTBD6, POLR3F, HECTD2, SNAP47, STAU2, GNB5, RIMKLA, PGM2L1, PRSS3, VTA1, AKAP6, TOMM70, RIN2, C17orf100, SLC38A2, PPM1J, IL18R1, CIAO1, TMEM63C, ZCCHC12, EFR3B, INSIG2, SELENOH, FAM241B, NBEA, CEP41, PRKCZ, CCSAP, DUSP26, SMIM11, PANK2, CMTM6, CNN3, MOCS2, NECAP1, TBC1D2B, PGBD5, ATP5PF, SLC17A6, NICN1, MED19, ANKRD50, ADAMTS9, RAD51C, RIOK3, BTBD9, RASGEF1C, WASL, RGMA, ATP2B1, TMEM185A, SLC30A5, PRRG4, WDR31, EMC9, EIF4E, PARP9, ATG7, SURF2, RAD23B, RAB1A, CCK, BTBD8, HEXD, SNCB, STAG2, SLITRK3, GRIK1, ACYP1, ATG16L2, TEX26, MPST, PCDH8, NTAQ1, KCNIP1, LSM5, SRRM2, WDR6, STAT4, TUBG1, RNF123, SORCS3, FAM114A1, KCNS3, FAM216A, C3orf80, CFAP126, FDX2, ZCCHC17, IL15, MRTO4, ATP6V0E2, C17orf58, ZFR2, HERC5, PFDN4, MMP9, HDGFL3, TRAM1L1, COL26A1, IMMT, FAM111A, ARHGEF40, DSE, ZFP1, DHRS11, VPS36, TMEM68, NAP1L5, HSD11B1L, PDLIM5, TMEM132B, MAPRE3, ENY2, EXOC7, MT1F, SLC25A3, EXO5, MYG1, S100A12, ZHX3, MYO16, HOPX, PNMA3, GALNT9, WDR54, DYNC2LI1, NFIA, NWD2, TFEC, ITPKB, RNF128, SRRD, CALN1, SERTM1, SARS1, NAP1L2, DENND6B, TMEM178B, TMEM242, LYPD8, NOVA1, UNC13A

Column: NIHMS1854082-supplement-5.xlsx-detail_microarray_DEGs-Unnamed_11
Caption: expressed alzRGs such as HOMER2, ABCA1, and HSPG2 (∣log2FC∣ > 1, q < 0.05, **Table S4**)
Genes (90): DDX17, AHNAK, GEM, AKR1C1, ISG15, S100A9, PTK2B, IFITM1, IFITM2, GBP2, STAT1, TRIL, GLRX, DIRAS2, APOLD1, HAMP, ZFP36L2, PRDX6, RCHY1, IFIT3, GADD45A, WIF1, LAP3, LIPA, PCBP2, MID1IP1, HBB, WARS1, SLC7A11, GOLGA8A, ADGRA3, GBP1, HILPDA, SERPING1, CTSH, PEG10, S100A8, NEDD9, EIF4B, ITPKB, EIF5, HERC6, MX1, EZR, GADD45B, CX3CR1, RGS20, VEGFA, RELN, WASF1, SLC5A3, KLF9, NPTX2, SCG3, PSPH, CD99, TLN2, DEPP1, APLNR, CEBPD, PLXNB1, LGALS3, SLC38A2, AKAP9, AQP1, VCAN, TNS3, SERPINA1, ADM, HOPX, PLSCR1, TMEM47, HSPB8, CHI3L2, IPCEF1, TUBB2B, FXYD7, CA2, RGS7, A2M, SLC2A3, TAP1, CXCR4, IFITM3, NEBL, MT1F, THBS2, RPH3A, CXCL9, ABCG2

Column: NIHMS1854082-supplement-5.xlsx-detail_bulk_DEGs-Unnamed_1
Caption: expressed alzRGs such as HOMER2, ABCA1, and HSPG2 (∣log2FC∣ > 1, q < 0.05, **Table S4**)
Genes (179): EPHA2, MKRN2OS, CUX2, FAP, PRKAR1B, CLTRN, BTK, NUTM2A, NLRP4, PIGW, TRABD2A, DPP4, CASQ1, CD6, GRK7, VAV3, BCL6B, CHEK2, FHIP1A, FSTL4, TNFAIP6, ERAP2, LRIT3, LRRC66, GPNMB, SHBG, TSPAN8, SLC26A4, MELTF, EPHA8, CCDC3, KCNH7, KCNH4, PIGB, PGA3, SYT2, AGPAT2, MFRP, TINAGL1, HTR3B, RHOH, TEX29, ADPRH, PTK7, GLIS2, LAMA3, VASH2, BICC1, RCVRN, GLI3, ANKRD30B, RGS6, SEBOX, CHRNA5, SGCG, ZC3H4, SLC7A10, BMP4, GOLGA8J, TMBIM6, SETD9, IGSF22, CHIT1, ANLN, SUSD3, ECRG4, LKAAEAR1, FAM81B, DENND2C, PEBP4, METTL1, MSRB3, VWA3A, RGR, EDNRA, SHCBP1, PPP1R1C, ITGA2B, TNNT2, FUT1, CDKN2C, ZDHHC1, TTLL6, TMEM233, DACH1, FGF10, SCX, LCN12, TRIM74, PRRT4, KCNMB3, COL5A1, SLC49A3, ACP5, KLHL38, LTK, ECT2L, LHX9, KRT5, MYOZ1, PLA2G5, GYPC, CCR5, SLC47A2, MASP1, ENO4, GRM2, DEGS2, CLEC5A, ART3, MAST4, GPR149, OTX1, TRIM7, GAL3ST2, PIPOX, STAP1, MST1R, NGB, CFP, SLC39A10, MND1, CLEC18C, DCSTAMP, MPP4, RFESD, SLC5A5, ZSCAN1, ACRBP, RHEBL1, FAM162B, THEMIS, CGAS, CCNG2, HSBP1, RRAD, TMCO4, SERPINE1, MGAT5B, SLC43A1, KCNS1, COL9A3, SLFNL1, KCNK7, ENDOU, DKK1, LMNTD1, CPA4, TMEM266, FREM3, QRFPR, PEG3, LAMA5, TMEM216, GPX8, TRAM2, INPP5B, WBP2NL, MCHR2, RPL27A, ZNG1E, RGPD3, IL6, SHROOM2, MYBPC1, CYSRT1, COPZ2, ACKR3, BARX2, HHAT, MAB21L3, KDM6B, DRC1, SCN11A, MKX, CACNA1F, SPEF2, ANGPTL5, IGF2

Column: NIHMS1854082-supplement-5.xlsx-detail_bulk_DEGs-Unnamed_6
Caption: expressed alzRGs such as HOMER2, ABCA1, and HSPG2 (∣log2FC∣ > 1, q < 0.05, **Table S4**)
Genes (1121): MYOT, PTPRN, STIM2, MAN2A1, DGKB, NOTCH3, SLC27A2, SLC4A3, DSG2, STRIP2, TENM2, PAK1, MEST, STARD9, CD53, RBFOX1, PIM1, ATP11A, HILPDA, TARBP1, STAB1, SLC37A2, ADAM11, SLC9A9, DRD1, LYZ, MKI67, HLA-DRB5, NAPA, HLA-DQA1, RGS9BP, ATF3, GBP2, ELOVL4, BHLHE22, DNAH2, ENC1, ICAM1, FAM117A, WIF1, CABP7, HMGCS1, HCLS1, CAMK1D, MS4A6A, MAP1LC3A, NR4A3, ADAMTS9, DRC2, RHBDF2, HTR2C, SUB1, FAM3B, KCTD16, TNFSF14, FKBP1B, C3, ERICH3, DIPK2B, DCDC1, ADAM33, TESC, PCSK2, WASL, TPI1, BNC1, MYBPC1, SLC11A1, STAC, HS6ST2, TMEM38A, PDHB, TOMM34, PRND, AK5, GAD1, NPY, DACH2, TUNAR, KLHL14, SALL1, DNAAF3, GABRB3, SNX10, ZNF831, MT1F, SCGN, DPP6, ACTR3B, CXCL2, ACSL5, SCN3B, APLNR, ATP6V0E2, NPY2R, SFRP1, OLR1, PRDX2, FAM241B, CYP26A1, MECOM, PPM1E, CPNE4, LAMB1, BCO1, CIITA, FGFRL1, CALN1, TAFA2, EGR1, IGDCC4, DLD, C1R, KIAA1755, APOLD1, DNAH5, CDH9, ANLN, CPNE6, DYNC1I1, DTHD1, FLT1, ABCA4, MXI1, RFLNB, H1-5, PLCB1, ITPKB, SPACDR, MT1X, YWHAB, FGF13, TYRP1, MYO9B, TMEM35A, CD22, TUBA4A, IKZF1, SAMD4A, DENND3, UNC13A, TDO2, NEGR1, TLR7, LILRA4, C1orf216, SLC60A1, SUSD4, CLTRN, PREPL, CDK14, LMCD1, MLLT11, C11orf87, LAMA5, WSCD2, CACNA2D1, MYRF, NDST3, FRMD5, CPXM2, HSD17B1, LIPH, CXADR, JPT1, PSMA5, RIN1, RAB17, TLR2, CDK5, FRYL, FBXO34, MET, ATP2B3, ARHGEF25, CA10, ADIPOR2, FAM81B, HIF3A, PLIN2, MDH2, LYPD1, KCNA1, KCNV1, NLRC5, EFCAB12, SLC7A2, ATP5PO, MOB3B, NGFR, CYRIA, KCNJ2, IGFN1, CFAP95, PRX, GRIA1, UNC13D, PIRT, SLC7A14, ADORA3, KCNN2, VDAC1, FABP3, IRF6, HELZ2, FABP4, IL12RB2, GDAP1, MT1G, VGF, TRIM36, CFI, PLD3, ANXA4, KCNG3, ARHGEF9, PROS1, CAMK4, MYO1G, STXBP5L, KANK2, PRLR, COXFA4, SULT4A1, ATOH7, ARC, OXCT1, LAT2, SV2A, GRK3, CIBAR2, SLC14A1, PENK, FAM131A, CHN1, SYT13, TRPM3, SPAG6, ANKRD22, PFKM, TLE4, CEL, WDR54, PPP3CA, CD44, CDH8, ATP5F1C, PPL, GAP43, GALNT17, MYL12B, RTP5, SHROOM4, FCER1G, NSG2, KIF1C, MMD, GABRA3, SCG2, RAB27B, SLC19A3, GRIK3, PLXNA4, CD180, MAGEE1, MS4A7, GAB1, PSMD8, CACNG3, CR1, ITFG1, MT1M, PCDH19, CNIH2, FYB2, LANCL2, EFHC2, FOXO4, SYTL1, RASGRF2, HUNK, FNDC1, FAM167B, WASF1, BEX2, LRP12, KPNA2, CAMK2B, SERPINF1, NLRP2, PIP4K2A, CHST3, PLIN1, FCGR3A, ATP5F1B, GDF15, LRP4, GALNT9, ABCC12, DNAJC5G, LAPTM5, PRSS12, TBC1D30, ADTRP, PGRMC1, SLC38A2, CAMKK2, GABARAPL1, DLG3, CFAP45, NPTN, GABRD, ADD2, ADAMTS10, VSTM2L, SIGLEC9, CAP2, C2orf80, NPTXR, OCA2, CFAP251, IRAK3, CTSS, LGALS9, C1S, MKNK2, CDO1, ANO3, SYTL5, TOB2, NCEH1, PTCHD1, SNURF, PNMA5, ATP6V0D1, AFAP1, ARPC1A, CFAP161, CFAP276, PIEZO1, SLIT3, IRF8, WIPF3, EHD2, ATP5MJ, PXK, FIBCD1, TBC1D9, TMEM59L, SEZ6L, ATAD3C, ARAP2, RGS2, GLB1L2, GALNT15, FHIP1A, RNF144B, HPGD, CASP4, ABCA6, PPP4R4, VSIG4, CLMP, DNAI2, UQCRC2, CCK, PCMT1, KCNJ6, MID1IP1, HOATZ, ROBO2, ATP6V1E1, RAP2B, NIPSNAP1, SPN, PRKCE, SNCG, DLL4, ATP5F1A, PGAM1, IL18, LRRC25, OSCP1, NMNAT2, C1orf198, BDNF, KRT5, SCG3, MYB, ABCA13, PLA2G5, RHBDD2, ABCA8, SLC6A7, NDUFB5, SH3TC1, SIGLEC8, BAZ1A, LRRC32, BBLN, MAN1A1, CAMKK1, AFF2, DNAI3, RIN3, RFTN2, NUP93, SLC2A5, ME2, KCNE1, MAPRE3, TUBB3, SEZ6, LBH, GRM7, LEFTY2, HRK, HSPB8, DAO, TMEM45B, GPR83, NDFIP2, MCTP1, KCTD12, ITGB2, MOSPD1, HAMP, LCP1, ALOX15B, SNCA, LRRC71, SYT4, CFAP100, TFCP2L1, KRT18, SYT1, ATP2B1, ANKRD66, TLR6, FCN3, ZBBX, CPLX2, SOCS3, RSPH4A, SH2D5, TREM2, HMOX1, SLC2A13, TSPYL1, HPRT1, TTLL10, FOXF1, DNAH6, TRIM47, RAPGEF3, GADD45B, TAGLN3, C5AR1, CRMP1, ITGB4, OCIAD2, SLIT1, PCK1, SEMA3E, ARHGAP18, TOMM20, MIPEP, CFAP299, KRT17, SERPINA3, EGR2, CLEC2B, PRICKLE1, DPP4, NWD2, PFN2, SLC4A5, AZGP1, PHF24, GPR26, AP3B2, RIPK4, COL27A1, POU6F2, COX7A2, NAP1L2, SLC9A6, TNFRSF1B, LMX1A, SERPINH1, NTS, NCKAP1L, NEUROD1, TRIM29, CLDN11, HS6ST3, EEF1A2, SLC17A6, CA14, ICAM5, PIP5K1B, CLDN2, ZMYND10, MAK, MOAP1, MAP3K19, KCND2, FCGR2A, UBE2QL1, FHL2, INA, MARCO, ATP6V1D, ALDH1A3, ITGA8, KCNMB4, CRYBG1, ANGPTL4, TNNC1, PLPPR4, ARF5, NKX6-2, CFAP144, HOMER1, JAK3, NFIL3, LMO4, HIP1, TLR5, LUZP2, NELL2, EPDR1, SIPA1, GABBR2, ROR2, CXCR4, TEP1, ATL1, MICALL2, SST, ACTR1B, UCHL1, PRKD3, NECAB1, DUSP6, CLDND1, CHST6, BEST4, SGIP1, MAL2, CFAP69, RNF112, SVOP, SLC1A5, BEX1, DYDC2, PTPRC, CLDN16, TIMM17A, SEZ6L2, CD300A, AP1S1, CLDN1, PLPPR2, GNG4, BEX5, MARCHF3, ZDHHC23, GLRB, NT5DC3, OPCML, SPINT2, SLC16A3, TRAF1, FAP, PGM2L1, IFI16, ENTPD2, MAOB, COX7B, KCNE5, PRKX, CACNG8, NAPB, PLSCR4, B4GAT1, MAP7D2, MLKL, SLC5A5, FAM53B, GUCA1A, DMXL2, CA12, WASF2, CYP46A1, NFKBIA, FNDC5, SMOC2, CAMKV, IFITM1, KL, SIGLEC10, DAW1, CAPSL, FANCB, COLGALT1, SCN2A, PLK2, CAMK1G, LYRM9, SHROOM1, STOM, PGBD5, SPEF1, CHGB, SOX10, LDB2, CADPS, PRKCB, CD14, A4GALT, PALLD, DRD2, HSPA6, KCNK4, ATP6V1A, COL25A1, OTUB1, TTR, CNIH3, RELL1, RUNX1, IL5RA, TUSC3, PTAFR, RNASET2, SMPD3, BCL6, GABRA1, INPP5K, KCNK1, ZCCHC12, EFHD1, P2RX7, OSBPL11, KLHDC7A, PCDH8, RGS7, TLL1, CNR1, GRIN2A, NXNL1, LAMP5, ATP13A5, SLC16A12, SLC7A7, RIIAD1, GALNT11, LRP2, SPMIP6, RBM3, ADGRE1, CKMT1A, ANKRD40, RGS7BP, CEBPD, ATOH8, BAG3, C10orf90, C1QL3, SERPINA5, RGS14, SYT16, CD36, PIK3AP1, ZFHX3, SBNO2, FAR2, ADGRG2, FRRS1L, ADAMTS1, PTH1R, GNA12, SFRP5, ST8SIA2, GPX3, GABRR2, CDH3, POU3F1, F5, PLXNB3, CD163, ITPR3, HINT1, DNAH11, C9orf153, SH3RF1, PLSCR1, CHI3L2, CLDN15, FHAD1, CDHR4, YJEFN3, PRDX5, PHACTR1, CCBE1, APOL6, CRYM, NACC2, GSTA4, KCNIP2, CD74, SH3TC2, PLXND1, ZNF652, FOSL2, PPP1R14C, PALMD, PPME1, RNASE2, TSPAN7, GABRG2, TAFA1, SERTM1, MT1E, TUBB4B, PECAM1, OTOS, FARSB, KLHL6, PPP2R1A, MICAL2, CHRM1, SGMS2, GUCY1B1, IGFBP2, ODAD2, FOCAD, CCR1, NETO1, SCN8A, GNB4, GABRA2, SELE, GAD2, ARHGEF10, HSPB1, MAFB, MCOLN3, HCN1, KLF15, REEP1, CMKLR2, CYFIP2, NRIP3, HOMER2, SLCO4A1, SOSTDC1, RAB3B, C1QA, PKP2, NECAP1, FES, MYO1F, LRRC10B, CYBB, VAT1L, RASAL1, CIMAP1B, ENO2, NDUFA5, HAVCR2, EPHA6, PDGFD, FCGBP, CHRNB2, TAC1, PCDH1, MS4A8, ECRG4, PYGL, HS3ST4, ID3, JAKMIP3, HLA-A, PAPSS2, CRYAB, SLC6A12, CLDN4, SNAP25, RIMS1, TFEC, CHCHD6, RAMP3, CREG2, CH25H, MARVELD1, KCNQ3, DNAH12, CHORDC1, CMAS, PAK3, COL5A2, ENTREP2, SERPINA1, ATP1B1, TMPRSS2, ATP1A1, APOL4, SDK1, VWA3B, FGR, CD68, PLEKHG4B, SLC52A3, ATP1A3, PRKCG, DIRAS1, PLVAP, ABI3, ECE1, NRN1, SIRPB2, PI16, SPHKAP, DCC, ISLR, TMC5, SMYD2, ERBIN, GOT2, EPHA5, STARD8, BMERB1, NOD2, SRGN, RAB3C, HPD, KRT222, SASH3, TRHDE, PRPS1, HK2, MT1H, CSF1R, ACKR1, ELF1, SYNPR, CACNA1H, ANXA6, MAPK4, EMP1, SLIT2, SLC27A6, CFAP52, FILIP1, NEFM, DMRT3, CFAP263, HPCA, CDH19, AKAP5, GABRA5, TRPV4, COL7A1, ANKRD33B, ST18, MDH1, ZFP36L1, LRRC73, CLEC2L, MAPK15, SYT5, GLT1D1, SLC16A10, CD84, TENT5C, PIEZO2, ST6GALNAC5, FYB1, CDC40, IL4R, CIRBP, GPI, DIO2, KCNAB1, NID2, C1QC, ACADSB, CDHR3, RAB3A, CACNB1, TRPC5, PREX1, CLEC5A, SLC30A3, TCEAL2, C1orf162, LRRC7, PRKAR1B, TRHR, DOK6, SOD3, SPTB, SLC25A12, TEKT1, GPR4, SRARP, CLSTN3, RXRA, SHISA6, IQGAP3, SLC4A10, CELSR1, OLFM1, CPM, GJA4, UNC13C, OTUD7B, CCN3, TESPA1, EPCAM, ZBTB16, EFR3B, HOPX, SYP, COL9A1, CFAP206, GDA, TJP2, KCNA4, CNKSR2, SLC8A2, GABRB2, OLFM3, UQCRFS1, NDRG1, RBP1, TMPRSS5, PPP3CB, BDH1, ATP5MC3, AK7, MAGED1, CFAP43, NUPR1, PGAM2, SMTN, STXBP1, LILRA2, PLAUR, TRPC4, HAP1, MAP2K1, ATP5MC1, NEFL, ATP6V1H, CPT1C, DRC3, TMEM198, GPD1, FH, CALB1, FCGR2C, SCG5, LY6E, CLIC6, THY1, MAS1, SYNJ1, MYLK3, STMN2, LAIR1, CNTNAP2, MEP1A, DGKI, CLCA4, TMC6, YWHAH, SLC17A7, YWHAZ, FAM216B, SLC26A2, FPR1, NSF, BOK, SLCO2B1, C1QB, NEUROD6, ACVR1C, FABP5, PARVG, OGDHL, EGR4, GNG2, DNAJB1, ATP8A2, TUBB2A, SCIN, EXTL1, EYA4, CALM3, EPHA4, COX6C, SPATA18, ABCA1, ELMOD1, ALOX5AP, KIT, IL6R, KCNA5, RTBDN, DUSP5, CCDC60, PDE2A, INPP5D, STUM, BCL11B, NEK10, PDE1A, GPR65, ADRA1D, RARRES1, SLC24A3, DNAI1, IL10RA, KCNE4, GALNT5, B4GALT6, SELP, PARM1, RNF19A, PHYHIP, MYC, CLMN, RAPGEFL1, DOCK6, KLK7, CXCL1, MTSS2, ITGA9, PPP3R1, RLBP1, AKAIN1, CIMAP3, TGM3, DNAH10, SYK, DNAL4, GULP1, NELL1, SLC2A12, ODAD1, ANKRD18A, SAMD5, GOT1, USP54, PTK2B, DUSP4, PIDD1, RAB11FIP1, PLAC8, TGFBR1, MT2A, ITGA4, RBP4, TCIRG1, SLITRK4, PTPN3, HMGCR, CDK18, CLEC4G, STX1A, TMEM130, CALY, CLSTN2, PTPRT, TRIM59, SELENOP, CFAP65, ARRDC2, GRIN2B, BARD1, OSMR, SLC28A3, PLPP2, ST8SIA3, VWA5B1, RGS1, EFCC1, ADARB2, SPP1, C3AR1, ST6GALNAC2, RFK, ACTL6B, MSR1, PCP4, EGR3, KLHDC8A, PRRX1, CADPS2, CREB5, LARGE1, ACOT7, FAM234B, IKZF2, SIGLEC7, VXN, APOC2, DCDC2, STYK1, TSHZ3, CD24, BEX3, RASL12, UROS, ROS1, PCNX2, ACTR10, RSPO3
